Source: Rummagene, which extracts columns of genes from supplementary tables. Genes are given as human symbols even where the study used another organism, and not in the table's order.

Genes (17): CD226, CD58, CD6, CLEC16A, EVI5, GPC5, HLA-DRB1, IL12A, IL2RA, IL7R, IRF8, KIF21B, MPHOSPH9, RGS1, TMEM39A, TNFRSF1A, TYK2
Column: v1.xml-Table_2-Gene

Paper: PMC3511846
